Paper: PMC13808511
Gene lists read by software from the paper's tables and supplementary files (Rummagene). Names were converted to human gene symbols, whatever the organism studied; row order is not kept.

Column: jem_20261316_tables2.xlsx-CLD-Supplementary_Table_2_Full_list_of_DEGs_upregulated_in_CLD_CD8_TRM_scRNA-Seq_analysis; jem_20261316_tables2.xlsx-CLD-Unnamed_6
Genes (1092): ZNF90, NUDT3, IDUA, ARHGAP11A, RBP4, SF3A1, RSAD2, FMN1, SMAD7, EPHA4, POMGNT2, ST8SIA1, COLQ, HSPA6, CROCC, TAP1, CTSL, FUT4, TSPYL4, RCE1, RFX5, PHOSPHO2, RAB24, TF, RIPOR1, NRCAM, PNP, PKD1, RALGPS2, ZNF384, GATA6, YPEL3, DPH1, GLYCTK, NFIL3, CTSZ, EPDR1, APOA2, FCGRT, ZNRF1, CDKN2B, VSTM4, C1QC, RNF220, FBXL16, SSH3, CETP, LRFN4, BOP1, DUSP4, IRS2, SMCO4, AP4B1, PAF1, MAFB, EVA1B, S100A9, INO80E, SLC35B2, CDHR1, SARDH, SAA2, FANCE, RIPK3, ACER1, AP5B1, SRXN1, MARCO, H4C1, CENPT, RNF44, SCD, GLMP, CHMP7, DCUN1D3, PIGO, KCNK6, KBTBD6, SERPINH1, RASGEF1B, TSHZ2, APBA3, LPAR5, TRAPPC14, SERPING1, JCHAIN, PDE4DIP, RGCC, KLHL17, RIPOR3, H2AC11, STARD5, SPATA32, FRMD4A, AHNAK, NELL2, CDK1, FLII, ZFY, GRN, SPOUT1, MAN2A2, PLEKHA7, IRF2BP1, TAMALIN, FBXL14, ZBTB45, IL5RA, WDR6, HCFC1R1, TAF1C, SKIL, ZSCAN18, IFITM3, PTK2, HPGD, AFAP1L2, CSF1, CANT1, PTPN6, CRYZ, SELENON, CCR7, NKD1, GPS1, ETV1, DUSP3, PRSS23, STARD3, VSIG4, R3HDM4, COL18A1, NAF1, CSF3R, SGK1, RGS1, SELL, SPRY2, IER5, NRBP2, ZNF34, SYNM, PRRC2A, KLHL4, GPNMB, TMEM175, C2CD2L, ZC3H12A, CKAP2, TAFA1, HDAC7, TMSB15B, DENND2D, CKS2, HNRNPUL2, RASSF7, B4GAT1, ZXDB, SLC1A3, MYBBP1A, TTC24, APOE, ZNF304, MYOM2, TMEM259, H2BC12, MMGT1, FEZ1, ADAP1, EVC2, CMPK2, NECAB3, XAB2, PCED1A, ALB, KIFC2, SEMA4C, HMOX1, PLCG1, ZCCHC18, NSUN5, APOC3, FLT1, ZBED6, HRG, BACH2, NDFIP2, SLC19A1, CLN8, CYBB, PREB, CYP2U1, SGPP2, PFKL, KDM5D, GNA15, DTX3, DNAJB4, MON1A, FCER1G, SH3BP5, LTBP3, EPHX2, MKI67, RRN3, CRACR2B, ERBB4, AKAP5, RAB3GAP1, ZNF853, NACC1, HLA-DQA2, FGG, LIAT1, ERN1, KLF10, RBM14, FASLG, TIA1, IPO4, MPP1, FCGBP, MLST8, TTYH3, ASB1, RIMOC1, ARHGAP8, ZNF746, PTPN23, RAD51, APEX2, TARBP2, ZYX, CHPF, UBC, IL2, PTBP1, RHOT2, OTUB1, PANK4, C3orf52, ZFP36L1, HEXIM1, BRAT1, CTBP2, ATG9B, IRF4, SACK1G, GNAL, DMKN, CLK2, DEPDC1B, SRF, TUBGCP6, RBM15B, NLGN4Y, SLC24A3, APBA2, NR4A2, DPAGT1, CSF1R, YPEL1, FLT3LG, SPATA20, AGAP2, ACTN1, TAP2, HPSE, ENTR1, FHOD1, PPT2, LFNG, SIK1, SMPD1, TMEM250, ARHGEF1, RBFOX2, H1-4, CA6, IRF5, TMEM80, ARHGAP45, CITED2, FRMPD3, FAHD2B, ABCA2, APEH, SDS, GSTM1, GAA, HSPA8, LDB2, BATF, HSPA1B, GATM, CD8B2, PNMA1, ABLIM1, MAFG, LDB1, MXD3, HIC2, MAT2B, FBXL6, NCR1, TNFRSF10A, CCL4L2, DHX58, EPN1, ORM1, SCML1, TLR2, UNC119B, ZNF354B, CBX8, ID3, OAS2, CD14, CCR2, AMBP, H2AC20, RMI2, FEM1B, GADD45G, TPRA1, PPP2R5D, PDE7B, CACTIN, USP18, NRROS, CHST14, NR3C2, SLC26A5, PPM1F, RTN4R, IKBKG, PASK, RTL6, SLC43A1, SH3RF3, SLC10A3, MAL, IRF7, TNK1, SNN, YES1, HECTD3, DTX2, SLC6A16, ALPK1, SDK1, PTCH2, TNFRSF9, USP9Y, ARHGEF19, MYC, MPI, DKK3, ZSCAN29, KIR2DL1, RNASE6, OVCA2, H2BC18, FAM184A, BEST1, IRF2BPL, EDARADD, AGBL4, EPHA1, ARRDC2, GSAP, ARL8A, DAXX, EOLA1, ATP6AP1, PELI2, SOX12, TNFRSF25, MYO1E, CMTM8, DPF3, TNFSF9, ABHD4, GBA2, PIM2, CTSD, CPOX, LYL1, NFS1, HYAL2, CLEC12A, DNAJB1, FDFT1, NUMA1, NCF4, PLAG1, DIABLO, CPSF1, PIAS4, NBPF9, HSPA1A, ASB2, PCYOX1L, ALDH6A1, NCF1, DOCK3, SBF1, ADORA2A, SLC4A10, PTPRCAP, TXNDC5, TMEM163, MAML3, PLCB1, NEK11, ALDH2, CARMIL2, PPP2R3A, GOLM1, SLC22A23, ATP13A1, KIF18A, PPIF, PHF13, NTRK1, PSMD10, TEX14, SCAF1, U2AF2, ZNF496, AP1G2, PRSS21, FBXO30, H2BC5, OXA1L, CXXC1, MX1, NBPF15, ABTB1, SESN3, HBA1, SLC12A4, FCRL3, SF3A2, CCR5, NICN1, LDLRAP1, CSTF2T, IFI30, ARHGAP33, FOS, TBC1D2B, MACIR, CD101, SLC4A2, NBPF10, ZNF575, IFI44L, XKR9, WAS, RHPN1, FOXJ2, AKR1C3, CIMAP1B, RAB20, NHERF1, MYO6, IER2, DXO, ZNF174, LPCAT4, TESK1, SH3TC1, BICRA, CDKN1C, NSG1, GEMIN4, GLIS1, PIP4K2B, MBD6, CCL14, PRICKLE3, SPINT2, ZNF202, PGGHG, MSR1, PLEC, USP35, AQP3, CD226, ZNF550, CAPG, FN1, KRT18, SGSM1, RNF187, NOTCH4, ZNF80, FASTK, HTRA2, EGR2, NUDT8, ME3, RGS13, KIF13B, INPPL1, TEPSIN, TNF, STK25, CRYBG1, LY96, BAG6, MMP25, CHSY3, PARP3, NOD2, ALDOB, TTN, AMPD2, TBC1D4, GM2A, AP1M1, LTB4R2, IL7, PTPRM, TTR, MAGEE1, H3C1, KNL1, OASL, SLC25A35, GSTM2, ADM, HOMER1, IFI44, ZNF460, ZNF793, EIF1AY, GPM6B, SNAI1, RHOB, ZDBF2, BFSP2, EPSTI1, HSPA1L, ARMH1, TPX2, FGA, CENPF, ZNF208, SMG8, ARMC5, AGPAT4, NAV2, GDI1, HLA-DRB5, SYNGR1, MPV17L2, PLCH2, CHTF8, CHD1L, PLCB3, LLGL1, STRN4, GET4, NCDN, PSPH, HSD17B7, SULF2, ZNF419, CHTF18, ZNF740, NR4A1, RNF25, PSAT1, DAB2IP, SMARCD3, OGFOD2, DTL, ADCY9, CCDC9, ARID5A, TBL3, KAT2A, SYNGR3, FBXO5, UCKL1, SLC40A1, MICAL3, SF3B4, C11orf98, SHC1, C1QTNF6, GADD45A, ABTB3, PUF60, RBMS3, ETS2, MAPK7, FURIN, SLC26A3, SLC24A1, FCHSD1, FKBP4, NOTCH1, ARRDC5, CTTNBP2NL, SH3D19, RGS2, KLHL9, UQCRHL, IL18BP, RYR1, ACD, SLC16A10, PDK4, CNR2, ALDOA, RAB11A, CATSPERG, FSIP1, GEM, ARL4D, CRTC2, F11R, STK11, CPA5, APOB, APP, EHD3, ICMT, SCRIB, KCTD17, TPP1, WDR24, CDCA7, ZNF664, CXCL16, LEF1, IL2RB, SLC25A22, DPH2, NSUN2, L3HYPDH, CALY, WARS1, AUP1, H3C13, ENO3, FAAP100, HBA2, HAVCR2, BEX3, CDK5RAP3, SRGAP3, MAP7D2, RTP5, NAPRT, CTLA4, KCNA3, IZUMO4, PTPA, DOLPP1, DCTN1, PINK1, TUBB2A, PML, KTI12, ZNF691, SLC35A2, RASA4, TOP2A, APBB1, SUV39H1, PDCD1, PCBP1, SOX4, KIFC1, SGCD, CCDC85C, PAN2, LMF2, TMEM79, BAG3, NUDT14, FMNL2, CDPF1, CDC34, PARD6G, PYCR2, FSD1L, HSPH1, TMEM200A, RTL8C, ACADVL, H2BC3, SPATS2L, CTBP1, RGS16, CCDC61, FHIP2B, HGH1, PLCB2, IER3, EPAS1, HAPLN3, CDC7, INPP5E, TM4SF19, AJM1, CTSB, ZNF532, H2BC21, PUDP, GFI1, RBM20, ZNF672, ITM2C, DCLRE1A, LARGE1, CCAR2, AMIGO1, FOLR2, UBFD1, PKIG, EIF4G1, RHOBTB3, MOB3C, STEAP1B, ENTPD1, HKDC1, LYPD3, IVNS1ABP, CCR4, ZNF792, FOXP4, PABPN1, RAB1B, ZNF211, IFIT3, SIPA1, GSTM4, SLAMF8, SIGMAR1, SLC26A6, TMEM244, ATP1A3, CYP2F1, WDR5B, ST6GALNAC3, SPI1, FBXO44, CPM, TADA2B, EDC4, HGS, RNF123, H2AX, RBP7, EGR1, KIAA0930, MCM7, PKIA, REC8, ALDH3A2, HPD, CEP72, PLSCR3, SEPTIN1, SCGB2B2, OOEP, PNPLA2, LRRN3, SERPINA1, NOP9, ZNF296, C3AR1, PITPNM1, ECT2, RRP12, ICOS, ANO8, DPH7, CMC4, STIL, KDM6A, DDX3Y, TMUB1, EXOC8, PHC1, BTN3A3, ARSA, PGAP1, ADGRG5, HHAT, RAB3A, ATP9A, ZSCAN25, BCOR, IL1B, KIF11, TP53I13, ABCF3, SELPLG, DUSP1, SYK, HOXA10, JUNB, AURKA, TBCD, NAGA, APOH, DCLRE1B, TUBG1, CFP, MRFAP1L1, SNX9, INTS3, REEP4, RASL11A, ACTR5, ATP5F1B, HLA-DQA1, ADGRG1, ATP8B1, OPRM1, ARFGAP1, RABGGTA, MEN1, VASH1, PCGF1, SCD5, S100A8, ERI2, MYBL1, TENM1, BANP, PGBD2, CXCR3, PVRIG, CXCL8, PGAP6, PPP2R1A, ZNF865, LYZ, USP21, SLC35F1, NMUR1, FGFBP2, SPRYD3, CES1, RBFOX3, TOP3B, KLHL26, H4C16, FGB, LBHD1, ULK3, PIGS, NFATC1, MYOM1, APBB3, ACP5, RASD1, RELA, TIAM1, PARP10, ACTMAP, HEMK2, UBQLN2, NLRP3, CHRNA5, PRORP, ARHGAP9, CD82, C3, CACNA1A, TCF4, CACYBP, ZNF598, LGMN, CD5L, TCAF2, SGSH, KLRD1, TCIRG1, CADM1, TGFA, LENG8, ARL17B, CD38, E2F5, IL18R1, HDAC10, ZNF48, SPART, SYVN1, ETV7, WNT10A, ANGEL1, TELO2, ATXN1L, SETD9, TMEM8B, H2AC16, ZNF717, EIF4EBP1, EEIG1, RXRB, ADRB1, ID1, UAP1L1, USP19, GNB2, IL18, MSTO1, SLC30A1, P2RY11, RIOX1, BRPF3, RGL2, SESTD1, MYD88, LRRC14, IER5L, UST, SERTAD3, UTY, UBL7, IKZF2, MCM5, DNAJB2, APOA1, TOX2, ZC3H11A, IFITM1, TNFSF13B, CC2D2A, PCNX3, LGALS9, FXR2, TNFRSF4, ANAPC2, IL11RA, RGS14, LZTS2, FASN, PZP, SDR39U1, CKAP4, ATXN7L2, GADD45B, RAP1GAP2, TCF7L2, DDX41, CASTOR2, H2BC11, MGAT1, HBB, VARS2, ZNF257, NXF1, HCFC1, OSM, C4orf50, KCNN4, CCND3, ELAPOR2, ZMYM3, SOX6, DAB1, MS4A4A, PPP2R3B, PIM1, FZR1, TMEM185B, PHLDB3, SAA1, SYNGR2, PRMT2IP, TIMELESS, AKT1S1, FKBP5, MICA, F8A1, WASHC1, UBA7, RBM15, FCGR2B, CIMAP2, PLA2G4B, FOSB, SLC61A1, TAGAP, SHMT2, ANO9, MAP3K11, C19orf47, POLRMT, VAV3, SH3BP1, POFUT2, IPO13, CSRNP1, HLA-DOA, ELOVL1, PEX5, KLHL6, ASB6, KLF16, PPOX, KIR3DL1, EML3, ALKBH6, KCTD21, ZNF365, HEXIM2, TAC4, CCDC141, IL16, RNASEH2A, H3C10, HSPB1, HP, FBXO45, DNLZ, RAB11B, SAMD10, RTL8A, TMEM214, WIZ, RFX2, VEGFA, EVA1C, A2M, ZNF687, POLD1, H2BC9, WDR77, PCBP3, ZFP36, DNAJA4, IQCH, THBS1, MICAL1, DOK6, IFFO1, SETD1B, CXCR5, KLRC2, INTS5, UBE2E2, SPAG4, CYSLTR1, NBEAL2, COG8, SERPINA3, SELENOP, MCTP1, PMEPA1, H2AC7, H4C3, AKT1, GRK2, CAMK4, ARHGAP27, CPNE7, ZNF134, CISH, H2AC8, FOXD1, LRRC47, GIPC2, GRINA, LAIR2, ZMYND19, PPM1M, SMCR8, KIF16B, ZMIZ1, ZNF319, VTN, FGL1, MARS2, CSMD1, DVL3, ARF5, FEN1, VAT1, MAN1C1, MEF2C, TFAP4

Column: jem_20261316_tables3.xlsx-Control-Supplementary_Table_3_Full_list_of_DEGs_upregulated_in_Control_CD8_TRM_scRNA-Seq_analysis; jem_20261316_tables3.xlsx-Control-Unnamed_6
Genes (181): FGFBP2, UST, KIF16B, ZNF793, EVA1C, KIF13B, ALDOB, VAV3, TTR, APBA2, RAP1GAP2, RIPOR3, TF, SAA2, SERPING1, H2AC20, CRYBG1, SLC1A3, DMKN, SYNM, SYK, FEZ1, PLEKHA7, CXCL8, KLRD1, GATA6, ARHGAP8, IL18R1, VTN, ELAPOR2, ALDH2, PELI2, GPNMB, ACER1, CSF1R, ZNF532, SLC35F1, ADCY9, ZNF90, GOLM1, IQCH, IL7, RBP4, APOH, KLRC2, ERN1, AKR1C3, ZNF365, TM4SF19, CATSPERG, STEAP1B, HHAT, TAFA1, SERPINA3, CCND3, ALB, FGG, HPD, LARGE1, SULF2, S100A9, TCF7L2, FCER1G, HPGD, YPEL1, HRG, ADGRG5, CMC4, SPART, RRP12, TAC4, GPM6B, TMEM163, ME3, SLC6A16, HP, MYOM1, PUDP, KTI12, MSR1, AGPAT4, CCL14, FRMPD3, LDB2, PZP, SLC26A5, PPP2R3A, FOLR2, DOK6, APOA2, CIMAP2, GSAP, SH3BP5, PTPRM, FGL1, EPDR1, APOB, OPRM1, RAB11A, FN1, ZNF257, SCGB2B2, APOE, TENM1, C3, ARL17B, HBB, MYBL1, CD14, EPAS1, RBFOX3, SELENOP, SH3D19, SLC4A10, SGCD, HBA1, FGB, SLC24A3, RHOBTB3, DOCK3, CD5L, MYO6, CD226, MICAL3, ARRDC5, SLC24A1, LIAT1, CTBP2, FGA, CC2D2A, OOEP, HKDC1, GNAL, SH3TC1, FKBP5, SGSM1, RBFOX2, PRSS23, RGS13, DAB1, HOMER1, LYZ, IL18, MAP7D2, PRORP, XKR9, AMBP, YES1, SAA1, APOA1, ORM1, SMCO4, NSG1, HBA2, VSTM4, ATP8B1, S100A8, CADM1, H4C3, GLIS1, SDS, ERBB4, A2M, GATM, CNR2, PRSS21, F8A1, APOC3, NR3C2, CACNA1A, BFSP2, COLQ, PLCB1, LAIR2, AGBL4, CES1, KDM6A, BATF, SERPINA1, TGFA, IL1B

Column: jem_20261316_tables4.xlsx-allInteractions-Unnamed_4
Genes (328): INHBA, SEMA3B, FN1, CCL14, ADAM17, LAMA2, MIF, MPDZ, SYT1, EDIL3, APOD, CNTN5, ASIP, ANGPTL3, ABCA1, FGF14, CCL2, ROBO1, S100A8, SEMA3D, AHSG, APOA1, JAG1, PTDSS1, GDF11, SIGLEC7, APOE, COL3A1, NCR3LG1, APOA2, TGFB2, S100A9, BACE1, MADCAM1, ICAM1, EZR, SIRPA, ADGRE5, CCL5, POSTN, SPON2, WNT4, RECK, TNFSF13, IL16, PLA2G2A, FAP, BMP8A, APOC2, WNT3, CNTN4, COL7A1, CXCL2, NRG1, CD14, LFNG, FGF11, VSIG10, GSTP1, OMG, ITGB2, DEFB1, CD59, BMP5, COL4A4, TIMP1, CD5L, ANGPT2, TGFB3, GRN, CD72, SPARC, TSPAN33, APOB, CNTN3, LGALS3BP, PLTP, SELL, COL6A2, ADAM9, CCL3, CD48, THBS1, SEMA6D, SERPINE1, COL1A2, NECTIN2, COL6A6, LRP1B, S100A4, SDC2, ICAM3, COL6A3, NTM, PF4, SHISA4, NUCB2, ALCAM, KITLG, DLK1, PSEN1, CD9, CADM1, C3, FGL1, CLMP, LYZ, ORM1, HMGB1, ANGPTL1, MFGE8, NPNT, CD99, PLAT, ADAM23, CD34, COL27A1, PDGFA, TNC, EGFL8, CNTN1, TGFBI, APP, CCN4, CD55, FGF2, CD40, PTPRC, COL8A2, TGM2, MCAM, SEMA4A, CD200, LAMC3, FGA, NAALADL1, PVR, CLEC2D, TGFB1, COL4A5, GDF2, COL16A1, FGF7, AZGP1, CCL3L1, CCN1, KIAA0319L, LRRC4C, PLAU, CD47, PLXNA1, CCL4L2, COL4A1, CCN2, DLL1, CCL19, EFNA4, COL14A1, TNN, CRLF1, TCTN1, CX3CL1, ENG, MICA, NECTIN3, AGRN, PDCD1LG2, MDK, F8, SEMA3C, JAM3, COL18A1, LGALS9, TIMP2, B2M, HAS2, ANGPTL4, MELTF, IGF1, FGB, LAMB1, COL5A3, CCL26, SECTM1, COL4A2, CCL4, ENPP1, THY1, BACE2, CD320, PROS1, LUM, FBN1, LAMA4, FST, TNXB, BOC, LAMA3, GPC3, PTPRM, TNFSF10, SIGLEC9, F10, MSN, CXCL16, ICAM2, SEMA3A, CLEC2B, TNFRSF14, IL7, VTN, LAMC1, DUSP18, FGG, F11R, GNAS, CLCF1, BMP1, PRNP, HP, CD82, PECAM1, LRPAP1, ITGAL, WNT5A, SELP, LGALS3, MMP2, GPI, IGSF10, VCAN, CXCL12, COMP, COL4A3, NCAM1, ANGPT1, FGF1, ANOS1, MMP14, CD79B, COL15A1, TSLP, PRG4, CALR, SCT, COL21A1, GP1BA, ADAM12, VWF, ENTPD1, TIMP3, KNG1, HGF, FGF13, SEMA4D, CCL21, CD38, EFNA5, LGALS1, ADAM10, APOC3, NLGN3, ACE2, IGF2, LRRC4B, LAMA1, SEMA5A, IFITM1, COL24A1, JAM2, ADAM15, COL8A1, OCLN, SPON1, IGSF11, NID1, CXCL14, COL6A1, BMP4, DBH, FBLN1, MXRA5, CNTN6, CTSD, HAS1, COL13A1, TSPAN3, MFAP2, SERPINF1, IL15, NECTIN1, ANGPTL2, FAM3C, TRAF2, CLEC11A, RELN, CP, TYROBP, COL5A2, COL5A1, COL12A1, CCL11, CD58, TF, LAMA5, CTF1, GPC6, BMP2, TGOLN2, COPA, PTN, THBS2, TTR, HSPG2, COL1A1, POMC, LAMB2, VEGFD, FURIN, DSCAML1, PAM, SPP1, NAMPT, COL10A1, SHBG, TNFSF12, BMP10, VCAM1

Column: jem_20261316_tables4.xlsx-allInteractions-Unnamed_5
Genes (185): INSR, KLRD1, CD40LG, ITGB7, TNFRSF25, ITGB1, CD6, CD72, ACVR1, SPN, TSPAN5, TGFBR1, IL2RB, FCGRT, CD79B, CCR2, TNFRSF1B, SEMA4D, CLEC2D, TYROBP, MGRN1, ADAM10, ADRB2, CD96, ITGA4, NOTCH1, KIAA0319L, MAP4K2, CD163, CD247, CCR5, ITGA1, IGF2R, CD244, FAS, ALCAM, HCST, TGFBR3, KLRC1, PILRB, MPZL3, CCR7, CD69, NOTCH2, CCR1, SLC1A5, IL2RA, APP, AMFR, CD46, ADAM19, CD68, CD7, PTPRC, JAML, IL2RG, RPSA, F8, TAP1, FGFR1, IL4R, PSEN1, PTPRM, KLRK1, BTLA, CD99, ADCY9, NCR3, STX1A, F2R, ALK, SLC37A1, RYK, ADGRG5, TMEM216, TCTN3, PDCD1, LAG3, IL15RA, SLC9A1, LDLR, BTN3A1, CD38, PTPRK, CD63, LAMP1, CD82, APOA1, KCNA3, TSPAN17, CD47, PLAUR, SLAMF1, ITGA6, ITGAL, ACVR1B, TIGIT, CD226, CD4, ADGRE5, PTGDR, CD320, ITGA5, LRPAP1, ICAM1, FURIN, C3AR1, ICAM3, TNFRSF10D, TMEM167A, DPP4, CD2, ADORA2A, PROCR, IGSF8, NCSTN, CD9, KLRB1, JMJD6, MSN, CXCR3, CD55, TAP2, PLXNC1, TRAF2, PLXND1, CD74, SELPLG, ADAM17, IFNGR1, TRPV2, TNFRSF10A, BMPR1A, CD160, BTN3A2, CD81, ITGB2, ENG, TNFRSF14, LEPR, CD5, SORL1, OPRM1, VSIR, CD200R1, ACVR2A, PTCH1, ERAP1, CD44, LAIR1, ADGRG1, CD151, EPHA1, HAVCR2, TGFBR2, NPTN, F11R, IL6ST, GP6, SLC40A1, TNFRSF10B, ANXA2, PLXNA3, EZR, NECTIN3, TFRC, ATRN, SIRPG, STX3, PTPRJ, CXCR4, CD37, BMPR2, NCAM1, CXCR6, EPOR, AMIGO2, BTN3A3, IL7R, PECAM1, ITGAV, TSPAN14, TNFRSF1A, PLXDC1, CCR6

Column: jem_20261316_tables5.xlsx-Sheet1-Supplementary_Table_5_Study_antibodies_used_by_flow_cytometry
Genes (22): ITGA1, CD19, PVR, CD44, CXCR6, CD4, ITGB1, CD274, LAG3, PDCD1LG2, CD69, ITGAE, TNF, NCAM1, LAMP1, TIGIT, CD38, PTPRC, ITGA5, IL2, CD28, CD8A
